Paper: PMC12752044
Gene lists read by software from the paper's tables and supplementary files (Rummagene). Names were converted to human gene symbols, whatever the organism studied; row order is not kept.

Column: 12885_2025_15441_MOESM2_ESM.tsv--candidate_gene
Genes (194): STK24, RAD51C, PRH1, CABLES1, FHIT, TBL1X, CCDC171, WWOX, ITCH, CCPG1, PARD3, CBFB, DOCK9, CAVIN1, AGO2, PRKCE, EYA2, GLB1, STARD3, RAB27A, FUT8, GATAD2A, EXOC4, NIPBL, ANKS1A, PIP4K2B, FBXO42, TPCN2, GPHN, TENM4, NUMB, EHMT1, PUM2, CLNS1A, MED1, RSF1, SLC7A6, TMCO4, NFAT5, R3HDM2, NUP210L, ZCWPW2, MAU2, MAD1L1, YAP1, LRRC49, CDC42, ADAMTS9, TTC6, MYH9, PLEKHM1, ZNF587B, AP3D1, PDE4C, LDLRAD3, ZNF562, ZNF586, ZMYND8, SPC24, CCSER1, SNRPD1, HECTD4, BCAS3, MAP4, SOX5, ZZEF1, MRPL33, EXD3, DMD, NCOA2, ASAP1, CPNE2, MGAT4C, ARFGEF2, HMMR, ERBB2, TUBD1, TPRG1, RPTOR, PPP1R12A, FBXW7, FHOD3, VAT1L, SMAP2, CDH1, CCDC170, PAK1, CARM1, DNER, RAD9A, IKZF3, NAALADL2, PPIE, SIPA1L3, PEAK1, VMP1, CLTC, BLTP3A, BLTP3B, ESR1, MYO9B, RLF, ADK, RPS6KB1, WNK1, KIF15, DEPDC1B, PCCA, LSM14A, FGF12, ASIC2, CHCHD3, MOCOS, ZFPM2, ASCC1, GON4L, TXNRD1, IMMP2L, ZFYVE19, ENDOV, UBE2L3, PUS7, VAV2, STAU1, SENP6, FGD6, BCAR3, PPFIBP1, PAWR, GLCE, ORC4, TSEN2, CHMP4C, MB21D2, SULF2, ZNF217, PTPRG, BMPR1B, TBPL2, CDH12, BID, HIF1A, ERC1, GAB2, MATN2, TRAPPC9, C5orf24, ARHGAP42, ROBO1, PPM1E, ZNF675, HOOK3, BCAS4, EML4, PRMT3, DOCK4, AFF3, PPP6R3, KLC1, CPT1A, PAK4, ANKS1B, FKTN, CREB3L2, ADIPOR2, LINGO2, GULP1, SHC4, SMARCA4, SLC44A1, DLG2, ARL15, KMT2A, COA8, ZMPSTE24, AHCTF1, MYO5B, MYO6, C1orf159, POFUT3, MIPOL1, DPP3, TBL1XR1, THSD4, PARVA, ERICH5, CCS, PTK2, DHX34, ERC2, MYO5C, CMC1, WIPF2, TANC1
